Paper: PMC11961491
Source: Rummagene, which extracts columns of genes from supplementary tables. Genes are given as human symbols even where the study used another organism, and not in the table's order.

Column: 11033_2025_Article_10453.nxml-Table_1-Primers
Genes (7): PKM, GAPDH, SRD5A2, CDK2, PCNA, HK2, SLC2A1
